Paper: PMC9850062
Gene lists read by software from the paper's tables and supplementary files (Rummagene). Names were converted to human gene symbols, whatever the organism studied; row order is not kept.

Column: main.nxml--Ensemble_IDs; main.nxml--Gene_symbols
Caption: we identified ten PCGs and lncRNAs that were correlated with diseases or immune regulation (**Table 1**)  Protein-coding genes and lncRNAs with dynamic expression and correlated with immune regulationCTBP1-ASRP11-308N19.1CCR10GNG7PLXNA3MAFG-DTSOX7MIXL1SIX5ETV4
Genes (7): CCR10, ETV4, GNG7, MIXL1, PLXNA3, SIX5, SOX7

Column: mmc2.xlsx-Table_S2-Table_S2_Dynamic_expressed_protein-coding_genes_during_dengue_infection
Caption: Multimedia component 2
Genes (1289): A2M, AACS, ABCC6, ABHD1, ABHD14A-ACY1, ABHD8, ABI3BP, ACADS, ACD, ACER1, ACKR3, ACOT1, ACOXL, ACP4, ACSL6, ACVR2B, ACY3, ADAM20, ADAM22, ADAMTS14, ADARB2, ADAT3, ADGRL1, ADM2, ADM5, ADSS1, AHRR, AHSP, AIFM2, AKR7A3, AKT1S1, ALAS2, ALDH1B1, ALDH4A1, ALG12, ALG3, ALKBH4, ALOX15, ALX4, AMDHD1, AMH, AMN, ANG, ANGPTL1, ANKK1, ANKLE1, ANKRD22, ANKRD24, ANKRD53, ANKRD54, ANKS6, ANKUB1, ANO7, APC2, APOL4, APOM, ARHGAP23, ARHGAP33, ARHGAP8, ARHGEF28, ARHGEF39, ARL4D, ARMC5, ARMC7, ARPIN-AP3S2, ARRDC5, ASAP2, ASB1, ASB16, ASB2, ASB6, ASIC3, ASIC4, ASPDH, ASPHD2, ASPN, ASPNAT, ASS1, ATAD3C, ATAT1, ATF7-NPFF, ATG4D, ATG9A, ATP1A3, ATRIP, ATXN7L2, AXIN1, B3GALT2, B3GALT4, B3GALT6, B3GAT3, B3GNT7, B3GNT9, B4GALNT2, B4GALT2, B4GALT6, B4GALT7, BAIAP3, BCAR3, BCL2L1, BCL2L12, BCL9, BCL9L, BEST4, BGLAP, BHLHA15, BLOC1S4, BMF, BMP8A, BMP8B, BPGM, BRD1, BRDT, BRF2, BRICD5, BRSK1, BRSK2, BSN, BSPRY, C11orf68, C14orf132, C14orf39, C15orf62, C16orf95, C19orf18, C19orf44, C19orf67, C1QC, C1QTNF12, C1R, C1orf159, C1orf167, C1orf35, C20orf203, C21orf140, C21orf58, C2orf15, C3orf70, C4A, C4B, C8orf82, CA1, CA11, CABLES2, CABP7, CACNA1I, CACTIN, CADM1, CALCB, CALHM3, CAMK2B, CAMSAP3, CAND2, CAPN15, CARM1, CASKIN1, CASTOR2, CATSPERH, CBLN3, CBS, CBX7, CBX8, CBY3, CC2D2A, CCDC102A, CCDC106, CCDC110, CCDC120, CCDC122, CCDC124, CCDC137, CCDC142, CCDC175, CCDC183, CCDC187, CCDC188, CCDC74A, CCDC78, CCDC86, CCER2, CCHCR1, CCL23, CCL25, CCNF, CCR10, CCR9, CD248, CD276, CD5L, CDAN1, CDC34, CDC45, CDH24, CDH4, CDHR2, CDKL4, CDON, CDRT4, CELSR3, CEP126, CEP131, CEP72, CERCAM, CES2, CFAP119, CFAP46, CFAP73, CGN, CGREF1, CHAC1, CHAD, CHAF1A, CHAF1B, CHD5, CHPF, CHRNA10, CHRNB1, CHST10, CHST12, CHST14, CIB2, CIMAP3, CITED4, CKMT1B, CLDN15, CLDN4, CLEC11A, CLEC18C, CLEC6A, CLIP3, CLN6, CLUH, CNIH2, CNKSR1, CNOT12, COL18A1, COL4A6, COL8A1, COL9A3, COMTD1, CORO6, CORT, COXFA4L2, CPA6, CPLANE2, CPLX1, CPT1C, CPTP, CPXM1, CRABP2, CRACR2B, CRB3, CREG2, CRLF1, CRPPA, CRTC1, CRYBB1, CRYBB2, CRYBG3, CRYM, CSDC2, CSF3, CSNK1E, CSPG5, CTHRC1, CTNS, CTU1, CTU2, CUL7, CXCL5, CXCR3, CYB561, CYB561D1, CYP2E1, CYP2J2, CYP3A5, CYP3A7, CYSLTR2, CYSRT1, CYTH2, CYTH3, DBH, DCAF12, DCHS1, DCST2, DDN, DDR1, DDTL, DDX51, DECR2, DENND6B, DGCR2, DGCR6, DHRS13, DHX37, DIRAS1, DISP3, DLGAP3, DLK2, DLL3, DLL4, DMWD, DNAAF8, DNAI2, DNAJC30, DNAJC6, DOCK7, DOHH, DOK4, DOK7, DOLK, DPF3, DPM2, DQX1, DSCAML1, DST, DTX1, DUS3L, DUSP4, DVL1, DVL2, DYRK1B, E2F2, E4F1, EBI3, ECE2, ECM2, ECRG4, ECSCR, ECT2L, EEF2K, EFCAB6, EFNA1, EFNA3, EFNB2, EFR3B, EHF, EMC6, EMC9, EME1, EME2, EMILIN1, EML6, ENG, ENHO, ENO4, ENPP6, ENPP7, EPB41L4A, EPHB6, EPOP, EPOR, EPS8L2, ERC2, ERCC2, ESPN, ESPNL, ESRRA, ESRRB, ETNK2, ETV4, EVA1B, EVI5L, EYA2, F12, F8A3, FAAP100, FAAP20, FAAP24, FADD, FADS1, FAM117A, FAM131B, FAM149A, FAM151A, FAM167B, FAM171A1, FAM217A, FAM220A, FAM222A, FAM229A, FAM43A, FAM50B, FAM78A, FASN, FAT4, FBXL15, FBXL19, FBXL2, FBXL22, FBXL6, FBXL8, FBXO2, FBXO41, FBXO46, FCSK, FECH, FEM1A, FGF17, FGF18, FGF5, FHIP2B, FICD, FILIP1L, FITM1, FIZ1, FKBP6, FKBPL, FKRP, FLYWCH1, FMN1, FNDC10, FOXB1, FOXD4, FOXD4L1, FOXD4L4, FOXJ1, FOXO4, FOXP3, FOXRED2, FPR3, FRAT1, FREM3, FREY1, FSCN1, FSD1L, FXR2, FXYD2, FZD7, GABRR2, GAL3ST4, GALNT9, GAREM1, GAREM2, GARNL3, GAS6, GATA6, GCK, GEMIN4, GET4, GFRA2, GGN, GID4, GIPR, GJA4, GJC2, GJD3, GLI3, GMEB2, GMPPB, GNB1L, GNG3, GNG7, GNGT1, GNRH2, GOLGA8S, GPAT2, GPATCH3, GPC2, GPNMB, GPR152, GPR157, GPR176, GPR179, GPR22, GPR25, GPR3, GPRC5D, GPRIN1, GPSM1, GPT2, GRB14, GRIN2C, GRM2, GRWD1, GTSE1, HACL2, HARBI1, HAS3, HAUS8, HBD, HBEGF, HBM, HCN2, HDAC7, HES6, HGH1, HHIP, HID1, HIGD1B, HIRIP3, HOMER3, HOXC4, HPS6, HS6ST1, HSD11B1L, HSD17B1, HSD17B14, HSPA2, HSPG2, HTR2B, HTR6, IBA57, ICAM5, IER5L, IFIT1B, IFNG, IFNK, IFNLR1, IFRD2, IGFALS, IGFBP4, IGSF8, IGSF9B, IL1R2, IL23A, IL23R, IL5, ILDR1, INAVA, ING1, INKA1, INPP5E, INTS1, INTS5, INTU, IRAK1, IRAK2, IRF2BP1, IRS1, IRX3, ISL2, ISYNA1, ITGA8, ITGB4, ITPKA, ITPR3, JAG2, JDP2, JSRP1, KANK1, KANK3, KCNA5, KCNE2, KCNG1, KCNH3, KCNJ1, KCNJ13, KCNJ9, KCNK12, KCNK13, KCNK5, KCNK9, KCNS1, KCP, KCTD1, KCTD2, KCTD21, KDF1, KHK, KIAA1614, KIF1C, KIF21B, KIF23, KIF7, KISS1R, KLC2, KLF8, KLHL17, KLHL21, KLHL25, KLHL34, KLHL35, KLRC4, KMT5C, KRABD3, KREMEN2, KRT18, KRT7, KRT73, KRT81, KRT86, KYAT1, LAMA5, LAYN, LBX2, LDLRAD2, LDOC1, LENG1, LEP, LETM1, LGI2, LGMN, LIAT1, LIM2, LIN37, LIN7B, LINC02210-CRHR1, LINGO3, LIPM, LLGL1, LMO3, LMTK3, LOC102723451, LONP1, LPAR5, LPCAT4, LPO, LRFN2, LRFN3, LRP5, LRRC14, LRRC19, LRRC20, LRRC24, LRRC32, LRRC4B, LRRC56, LRRC73, LRWD1, LSMEM2, LSR, LTBP3, LTC4S, LTK, LYPD5, LYSMD1, LZTS2, LZTS3, MAB21L3, MADCAM1, MALL, MALRD1, MAMDC4, MANEAL, MAP2K7, MAP3K10, MAPK12, MAPK8IP1, MAPK8IP2, MARCHF8, MAST1, MBLAC1, MCAT, MEGF6, MEGF8, MEP1B, MET, METTL27, MEX3D, MGAT2, MGAT4C, MID1, MIEF2, MINDY4, MIXL1, MMEL1, MOCS3, MON1A, MORC1, MOXD1, MPO, MPV17L2, MRC2, MSMP, MSTN, MT1G, MTMR7, MUC1, MUC20, MUC6, MUL1, MVK, MXI1, MXRA8, MYO15A, MYORG, MYRF, N4BP3, NAA80, NAALAD2, NAGLU, NAGS, NAIF1, NAPSA, NAT14, NCLN, NDFIP2, NDOR1, NDUFC2-KCTD14, NECAB3, NECTIN4, NELFA, NES, NEURL1B, NEURL2, NEURL4, NHERF2, NHLH1, NHLRC4, NICOL1, NIM1K, NINJ2, NINL, NKD1, NKPD1, NLGN1, NLRP7, NLRX1, NOL6, NOXA1, NOXO1, NPAS1, NPAS2, NPIPB6, NPIPB9, NPPA, NPTXR, NR2F6, NRG2, NRL, NRSN2, NTN5, NTSR1, NUAK2, NUDT7, NUDT8, NUTM2A, NUTM2B, NUTM2D, NUTM2E, NXPH3, OBSCN, OCLN, OGFOD3, OGN, OLFML2A, OLIG1, OMG, OPN1SW, OR2B6, OR52W1, OSMR, OTUB2, OTUD7B, OVCA2, OXCT2, P2RX6, P2RY11, P2RY14, PABIR2, PACSIN1, PAK4, PAQR4, PAQR7, PARD6A, PARS2, PCDHA4, PDCD1, PDE6G, PDE9A, PDF, PDGFB, PDIA5, PDP2, PEMT, PEX11G, PGA5, PGAM2, PGLYRP2, PGP, PHETA1, PHETA2, PHLDA3, PHLDB3, PHOSPHO1, PHRF1, PHYHD1, PI3, PIANP, PIDD1, PIERCE2, PIEZO2, PIGQ, PIGZ, PIK3C2B, PIK3R2, PIP5KL1, PITPNM3, PIWIL2, PKN3, PLA2G2C, PLA2G2D, PLA2G2F, PLAAT2, PLCD3, PLCH2, PLEKHA7, PLEKHF1, PLEKHH3, PLK1, PLN, PLPP2, PLPP7, PLPPR3, PLXNA1, PLXNA3, PM20D1, PMEPA1, PMF1-BGLAP, PMM1, PMVK, PNMA3, PNMA6A, PNPLA2, PODXL2, POLR1G, POLR3H, POMGNT2, POP7, POU3F1, PP2D1, PPAN-P2RY11, PPFIA3, PPP1R13L, PPP1R16A, PPP1R26, PPP1R37, PPP1R3F, PPP2R5B, PRAF2, PRAG1, PRDM11, PRDM15, PRELID3A, PRND, PROB1, PROC, PRODH, PRR19, PRR5, PRR5-ARHGAP8, PRRG1, PRRT3, PRSS16, PRSS21, PRSS3, PRSS53, PRX, PSD2, PSKH1, PSPN, PSRC1, PTCD1, PTCH2, PTMS, PTP4A3, PTPRH, PWWP2B, PYGO2, PZP, QPCTL, QPRT, RAB11FIP5, RAB26, RAB3C, RAB3D, RAB40B, RAB40C, RAB41, RAB42, RAB43, RAC3, RAD54L, RAD9A, RAMP1, RANBP10, RANBP17, RAP1GAP, RASAL1, RASD1, RASL10A, RASL11B, RAX2, RBAK-RBAKDN, RBM38, REC114, REEP4, REEP6, RELL2, RETN, RFNG, RGP1, RGPD8, RGS13, RGS16, RHBDD3, RHBDF1, RHEBL1, RIBC1, RIMBP3, RIMBP3B, RIMBP3C, RIMS3, RING1, RITA1, RNASE1, RND1, RNF187, RNF212, RNF215, RNF25, RNF26, ROR2, RORC, RPGR, RPP14, RPS6KL1, RRP9, RTKN, RTL10, RTL8B, RTN4R, RUMY3, RUMY4, RUNDC1, RUSC1, RXFP2, RXFP4, S100A1, S100A5, SACK1G, SACK1H, SAMD10, SAPCD1, SAPCD2, SARM1, SBF1, SBK1, SBSPON, SCAF1, SCAMP5, SCARF2, SCGB2B2, SCN4A, SCN4B, SCN9A, SCNN1D, SCRIB, SDC1, SDCBP2, SDHAF1, SDS, SEBOX, SELENBP1, SEMA3F, SEMA6B, SEMA6C, SEPTIN3, SERF1A, SERF1B, SERPINF2, SERPINI2, SESN2, SETD1B, SFRP5, SGPP2, SH2D3A, SH2D5, SH3BP4, SH3BP5L, SH3PXD2A, SH3RF3, SHANK2, SHC3, SHD, SHISA2, SHMT1, SHOC1, SIRT3, SIX5, SLAMF8, SLC10A1, SLC16A13, SLC17A9, SLC22A17, SLC22A31, SLC25A39, SLC26A11, SLC26A6, SLC27A1, SLC29A2, SLC29A3, SLC29A4, SLC2A1, SLC33A2, SLC35A2, SLC35E4, SLC35G6, SLC38A5, SLC39A13, SLC41A1, SLC48A1, SLC4A2, SLC52A1, SLC5A10, SLC5A5, SLC66A1, SLC67A2, SLC6A16, SLC7A1, SLC7A5, SLC9A2, SLC9A3, SLCO2B1, SMAD6, SMAD7, SMPDL3B, SMTN, SNAI3, SNAPC4, SNPH, SNX21, SOX10, SOX12, SOX13, SOX15, SOX7, SP7, SPAG4, SPATC1L, SPC24, SPDYA, SPDYE1, SPDYE21, SPDYE5, SPEG, SPIB, SPIC, SPIN3, SPMIP1, SPNS1, SPP2, SPRING1, SPRN, SPRY3, SPRYD3, SPSB1, SPSB2, SPSB4, SPTBN5, SPTLC3, SRCIN1, SRGAP1, SRRD, SRRM5, SSTR2, SSTR3, ST6GAL2, ST6GALNAC4, STAP1, STRC, SULT1A2, SULT1B1, SUMO4, SURF2, SURF6, SUSD2, SV2A, SWSAP1, SYCE1L, SYCE2, SYNGR1, SYNGR3, SYVN1, TADA2B, TAS1R3, TAS2R10, TAS2R13, TAS2R30, TAS2R46, TBC1D13, TBC1D17, TBC1D22B, TBC1D25, TBC1D3K, TBP, TCP10L, TEAD3, TECTA, TEDC2, TEF, TEKT3, THAP3, THBD, THSD1, TICRR, TIPE1, TJAP1, TJP3, TLCD3A, TLE2, TLL2, TLR10, TM7SF2, TMEM102, TMEM115, TMEM120B, TMEM121, TMEM151B, TMEM186, TMEM191B, TMEM198, TMEM212, TMEM222, TMEM225B, TMEM38A, TMEM45B, TMEM51, TMEM53, TMEM74B, TMEM86A, TMEM8B, TMEM94, TMIE, TMSB15B, TMUB1, TNFAIP1, TNFRSF13B, TNFRSF18, TNFSF9, TNK1, TNS2, TOB2, TPBG, TPO, TPPP, TPRA1, TPRN, TRAF2, TRAM2, TRAPPC14, TRAPPC3L, TREML4, TREX2, TRIM17, TRIM32, TRIM46, TRIM55, TRIM71, TRIM73, TRIM74, TSACC, TSHZ2, TSKS, TSNARE1, TSNAXIP1, TSPAN10, TSPAN4, TSR2, TSSK6, TTC24, TTC34, TTC9, TTC9B, TTLL11, TTLL12, TTLL13, TTPAL, TUBA3D, TUBA4B, TUBB4A, TUBG2, TVP23C-CDRT4, UBALD1, UBASH3A, UBE2O, UBE2QL1, UBXN6, UCHL1, UHRF1, UNC5CL, UNKL, UPK3B, UQCC3, URGCP-MRPS24, UTS2R, VARS1, VPREB3, VPS37B, VTN, VWA5B2, VWC2L, VXN, WDR24, WDR4, WDR49, WDR62, WDR81, WDR83, WDR97, WFIKKN1, WHRN, WNT1, WNT10A, WNT2B, XKR9, YDJC, ZACN, ZBTB12, ZBTB39, ZBTB4, ZBTB45, ZBTB9, ZC3H7B, ZCCHC18, ZDHHC11, ZDHHC12, ZDHHC15, ZDHHC24, ZDHHC8, ZER1, ZFP57, ZFP64, ZFPM1, ZFPM2, ZHX2, ZMAT1, ZNF114, ZNF142, ZNF212, ZNF219, ZNF232, ZNF282, ZNF296, ZNF324, ZNF324B, ZNF358, ZNF404, ZNF408, ZNF415, ZNF436, ZNF444, ZNF446, ZNF471, ZNF474, ZNF48, ZNF512B, ZNF513, ZNF517, ZNF524, ZNF526, ZNF554, ZNF574, ZNF576, ZNF579, ZNF580, ZNF581, ZNF593, ZNF593OS, ZNF598, ZNF628, ZNF629, ZNF646, ZNF653, ZNF662, ZNF668, ZNF689, ZNF691, ZNF696, ZNF707, ZNF71, ZNF735, ZNF74, ZNF747, ZNF764, ZNF768, ZNF777, ZNF784, ZNF821, ZNF853, ZNF865, ZNHIT2, ZSCAN20, ZSCAN22, ZSCAN5C, ZSWIM3, ZSWIM9, ZYG11A

Column: mmc2.xlsx-Table_S2-Unnamed_1
Caption: Multimedia component 2
Genes (1291): A2M, AACS, ABCC6, ABHD1, ABHD14A-ACY1, ABHD8, ABI3BP, ACADS, ACD, ACER1, ACKR3, ACOT1, ACOXL, ACP4, ACSL6, ACTL10, ACVR2B, ACY3, ADAM20, ADAM22, ADAMTS14, ADARB2, ADAT3, ADGRL1, ADM2, ADM5, ADSS1, AHRR, AHSP, AIFM2, AKR7A3, AKT1S1, ALAS2, ALDH1B1, ALDH4A1, ALG12, ALG3, ALKBH4, ALOX15, ALX4, AMDHD1, AMH, AMN, ANG, ANGPTL1, ANKK1, ANKLE1, ANKRD22, ANKRD24, ANKRD53, ANKRD54, ANKS6, ANKUB1, ANO7, APC2, APOL4, APOM, ARHGAP23, ARHGAP33, ARHGAP8, ARHGEF28, ARHGEF39, ARL4D, ARMC5, ARMC7, ARPIN-AP3S2, ARRDC5, ASAP2, ASB1, ASB16, ASB2, ASB6, ASIC3, ASIC4, ASPDH, ASPHD2, ASPN, ASPNAT, ASS1, ATAD3C, ATAT1, ATG4D, ATG9A, ATP1A3, ATRIP, ATXN7L2, AXIN1, B3GALT2, B3GALT4, B3GALT6, B3GAT3, B3GNT7, B3GNT9, B4GALNT2, B4GALT2, B4GALT6, B4GALT7, BAIAP3, BCAR3, BCL2L1, BCL2L12, BCL9, BCL9L, BEST4, BGLAP, BHLHA15, BLOC1S4, BMF, BMP8A, BMP8B, BPGM, BRD1, BRDT, BRF2, BRICD5, BRSK1, BRSK2, BSN, BSPRY, C11orf68, C14orf132, C14orf39, C15orf62, C16orf95, C19orf18, C19orf44, C19orf67, C1QC, C1QTNF12, C1R, C1orf159, C1orf167, C1orf35, C20orf203, C21orf140, C21orf58, C2orf15, C3orf70, C4A, C4B, C8orf82, CA1, CA11, CABLES2, CABP7, CACNA1I, CACTIN, CADM1, CALCB, CALHM3, CAMK2B, CAMSAP3, CAND2, CAPN15, CARM1, CASKIN1, CASTOR2, CATSPERH, CBLN3, CBS, CBX7, CBX8, CBY3, CC2D2A, CCDC102A, CCDC106, CCDC110, CCDC120, CCDC122, CCDC124, CCDC137, CCDC142, CCDC175, CCDC183, CCDC74A, CCDC78, CCDC86, CCER2, CCHCR1, CCL23, CCL25, CCNF, CCR10, CCR9, CD248, CD276, CD5L, CDAN1, CDC34, CDC45, CDH24, CDH4, CDHR2, CDKL4, CDON, CDRT4, CELSR3, CEP126, CEP131, CEP72, CERCAM, CES2, CFAP119, CFAP46, CFAP73, CGN, CGREF1, CHAC1, CHAD, CHAF1A, CHAF1B, CHD5, CHPF, CHRNA10, CHRNB1, CHST10, CHST12, CHST14, CIB2, CIMAP3, CITED4, CKMT1B, CLDN15, CLDN4, CLEC11A, CLEC18C, CLEC6A, CLIP3, CLN6, CLUH, CNIH2, CNKSR1, CNOT12, COL18A1, COL4A6, COL8A1, COL9A3, COMTD1, CORO6, CORT, COXFA4L2, CPA6, CPLANE2, CPLX1, CPT1C, CPTP, CPXM1, CRABP2, CRACR2B, CRB3, CREG2, CRLF1, CRPPA, CRTC1, CRYBB1, CRYBB2, CRYBG3, CRYM, CSDC2, CSF3, CSNK1E, CSPG5, CTHRC1, CTNS, CTU1, CTU2, CUL7, CXCL5, CXCR3, CYB561, CYB561D1, CYP2E1, CYP2J2, CYP3A5, CYP3A7, CYSLTR2, CYSRT1, CYTH2, CYTH3, DBH, DCAF12, DCHS1, DCST2, DDN, DDR1, DDTL, DDX51, DECR2, DENND6B, DGCR2, DGCR6, DHRS13, DHX37, DIRAS1, DISP3, DLGAP3, DLK2, DLL3, DLL4, DMWD, DNAAF8, DNAI2, DNAJC30, DNAJC6, DOCK7, DOHH, DOK4, DOK7, DOLK, DPF3, DPM2, DQX1, DSCAML1, DST, DTX1, DUS3L, DUSP4, DVL1, DVL2, DYRK1B, E2F2, E4F1, EBI3, ECE2, ECM2, ECRG4, ECSCR, ECT2L, EEF2K, EFCAB6, EFNA1, EFNA3, EFNB2, EFR3B, EHF, EMC6, EMC9, EME1, EME2, EMILIN1, EML6, ENG, ENHO, ENO4, ENPP6, ENPP7, EPB41L4A, EPHB6, EPOP, EPOR, EPS8L2, ERC2, ERCC2, ESPN, ESPNL, ESRRA, ESRRB, ETNK2, ETV4, EVA1B, EVI5L, EYA2, F12, F8A1, F8A2, F8A3, FAAP100, FAAP20, FAAP24, FADD, FADS1, FAM117A, FAM131B, FAM149A, FAM151A, FAM167B, FAM171A1, FAM217A, FAM220A, FAM222A, FAM229A, FAM43A, FAM50B, FAM78A, FASN, FAT4, FBXL15, FBXL19, FBXL2, FBXL22, FBXL6, FBXL8, FBXO2, FBXO41, FBXO46, FCSK, FECH, FEM1A, FGF17, FGF18, FGF5, FHIP2B, FICD, FILIP1L, FITM1, FIZ1, FKBP6, FKBPL, FKRP, FLYWCH1, FMN1, FNDC10, FOXB1, FOXD4, FOXD4L1, FOXD4L4, FOXJ1, FOXO4, FOXP3, FOXRED2, FPR3, FRAT1, FREM3, FREY1, FSCN1, FSD1L, FXR2, FXYD2, FZD7, GABRR2, GAL3ST4, GALNT9, GAREM1, GAREM2, GARNL3, GAS6, GATA6, GCK, GEMIN4, GET4, GFRA2, GGN, GID4, GIPR, GJA4, GJC2, GJD3, GLI3, GMEB2, GMPPB, GNB1L, GNG3, GNG7, GNGT1, GNRH2, GOLGA8S, GPAT2, GPATCH3, GPC2, GPNMB, GPR152, GPR157, GPR176, GPR179, GPR22, GPR25, GPR3, GPRC5D, GPRIN1, GPSM1, GPT2, GRB14, GRIN2C, GRM2, GRWD1, GTSE1, HACL2, HARBI1, HAS3, HAUS8, HBD, HBEGF, HBM, HCN2, HDAC7, HES6, HGH1, HHIP, HID1, HIGD1B, HIRIP3, HOMER3, HOXC4, HPS6, HS6ST1, HSD11B1L, HSD17B1, HSD17B14, HSPA2, HSPG2, HTR2B, HTR6, IBA57, ICAM5, IER5L, IFIT1B, IFNG, IFNK, IFNLR1, IFRD2, IGFALS, IGFBP4, IGSF8, IGSF9B, IL1R2, IL23A, IL23R, IL5, ILDR1, INAVA, ING1, INKA1, INPP5E, INTS1, INTS5, INTU, IRAK1, IRAK2, IRF2BP1, IRS1, IRX3, ISL2, ISYNA1, ITGA8, ITGB4, ITPKA, ITPR3, JAG2, JDP2, JSRP1, KANK1, KANK3, KCNA5, KCNE2, KCNG1, KCNH3, KCNJ1, KCNJ13, KCNJ9, KCNK12, KCNK13, KCNK5, KCNK9, KCNS1, KCP, KCTD1, KCTD2, KCTD21, KDF1, KHK, KIAA1614, KIF1C, KIF21B, KIF23, KIF7, KISS1R, KLC2, KLF8, KLHL17, KLHL21, KLHL25, KLHL34, KLHL35, KLRC4, KMT5C, KRABD3, KREMEN2, KRT18, KRT7, KRT73, KRT81, KRT86, KYAT1, LAMA5, LAYN, LBX2, LDLRAD2, LDOC1, LENG1, LEP, LETM1, LGI2, LGMN, LIAT1, LIM2, LIN37, LIN7B, LINGO3, LIPM, LLGL1, LMO3, LMTK3, LONP1, LPAR5, LPCAT4, LPO, LRFN2, LRFN3, LRP5, LRRC14, LRRC19, LRRC20, LRRC24, LRRC32, LRRC4B, LRRC56, LRRC73, LRWD1, LSMEM2, LSR, LTBP3, LTC4S, LTK, LYPD5, LYSMD1, LZTS2, LZTS3, MAB21L3, MADCAM1, MALL, MALRD1, MAMDC4, MANEAL, MAP2K7, MAP3K10, MAPK12, MAPK8IP1, MAPK8IP2, MAST1, MBLAC1, MCAT, MEF2B, MEGF6, MEGF8, MEP1B, MET, METTL27, MEX3D, MGAT2, MGAT4C, MICOS10-NBL1, MID1, MIEF2, MINDY4, MIXL1, MMEL1, MOCS3, MON1A, MORC1, MOXD1, MPO, MPV17L2, MRC2, MSANTD3-TMEFF1, MSMP, MSTN, MT1G, MTMR7, MUC1, MUC20, MUC6, MUL1, MVK, MXI1, MXRA8, MYO15A, MYORG, MYRF, N4BP3, NAALAD2, NAGLU, NAGS, NAIF1, NAPSA, NAT14, NBL1, NCLN, NDFIP2, NDOR1, NDUFC2-KCTD14, NECAB3, NECTIN4, NELFA, NES, NEURL1B, NEURL2, NEURL4, NHERF2, NHLH1, NHLRC4, NICOL1, NIM1K, NINJ2, NINL, NKD1, NKPD1, NLGN1, NLRP7, NLRX1, NOL6, NOXA1, NOXO1, NPAS1, NPAS2, NPEPL1, NPIPB6, NPIPB9, NPPA, NPTXR, NR2F6, NRG2, NRL, NRSN2, NTN5, NTSR1, NUAK2, NUDT7, NUDT8, NUTM2A, NUTM2B, NUTM2D, NUTM2E, NXPH3, OBSCN, OCLN, OGFOD3, OGN, OLFML2A, OLIG1, OMG, OPN1SW, OR2B6, OR52W1, OSMR, OTUB2, OTUD7B, OVCA2, OXCT2, P2RX6, P2RY11, P2RY14, PABIR2, PACSIN1, PAK4, PAQR4, PAQR7, PARD6A, PARS2, PCDHA4, PDCD1, PDE6G, PDE9A, PDF, PDGFB, PDIA5, PDP2, PEMT, PEX11G, PGA5, PGAM2, PGLYRP2, PGP, PHETA1, PHETA2, PHLDA3, PHLDB3, PHOSPHO1, PHRF1, PHYHD1, PI3, PIANP, PIDD1, PIERCE2, PIEZO2, PIGQ, PIGZ, PIK3C2B, PIK3R2, PIP5KL1, PITPNM3, PIWIL2, PKN3, PLA2G2C, PLA2G2D, PLA2G2F, PLAAT2, PLCD3, PLCH2, PLEKHA7, PLEKHF1, PLEKHH3, PLK1, PLN, PLPP2, PLPP7, PLPPR3, PLXNA1, PLXNA3, PM20D1, PMEPA1, PMF1-BGLAP, PMM1, PMVK, PNMA3, PNMA6A, PNPLA2, PODXL2, POLR1G, POLR3H, POMGNT2, POP7, POU3F1, PP2D1, PPAN-P2RY11, PPFIA3, PPP1R13L, PPP1R16A, PPP1R26, PPP1R37, PPP1R3F, PPP2R5B, PRAF2, PRAG1, PRDM11, PRDM15, PRELID3A, PRICKLE4, PRND, PROB1, PROC, PRODH, PRR19, PRR5, PRR5-ARHGAP8, PRRG1, PRRT3, PRSS16, PRSS21, PRSS3, PRSS53, PRX, PSD2, PSKH1, PSPN, PSRC1, PTCD1, PTCH2, PTMS, PTP4A3, PTPRH, PWWP2B, PYGO2, PZP, QPCTL, QPRT, RAB11FIP5, RAB26, RAB3C, RAB3D, RAB40B, RAB40C, RAB41, RAB42, RAB43, RAC3, RAD54L, RAD9A, RAMP1, RANBP10, RANBP17, RAP1GAP, RASAL1, RASD1, RASL10A, RASL11B, RAX2, RBAK-RBAKDN, RBM38, REC114, REEP4, REEP6, RELL2, RETN, RFNG, RGP1, RGPD8, RGS13, RGS16, RHBDD3, RHBDF1, RHEBL1, RIBC1, RIMBP3, RIMBP3B, RIMBP3C, RIMS3, RING1, RITA1, RNASE1, RND1, RNF187, RNF212, RNF215, RNF25, RNF26, ROR2, RORC, RPGR, RPP14, RPS6KL1, RRP9, RTKN, RTL10, RTL8B, RTN4R, RUMY3, RUMY4, RUNDC1, RUSC1, RXFP2, RXFP4, S100A1, S100A5, SACK1G, SACK1H, SAMD10, SAPCD1, SAPCD2, SARM1, SBF1, SBK1, SBSPON, SCAF1, SCAMP5, SCARF2, SCGB2B2, SCN4A, SCN4B, SCN9A, SCNN1D, SCRIB, SDC1, SDCBP2, SDHAF1, SDS, SEBOX, SELENBP1, SEMA3F, SEMA6B, SEMA6C, SERF1A, SERF1B, SERPINF2, SERPINI2, SESN2, SETD1B, SFRP5, SGPP2, SH2D3A, SH2D5, SH3BP4, SH3BP5L, SH3PXD2A, SH3RF3, SHANK2, SHC3, SHD, SHISA2, SHMT1, SHOC1, SIRT3, SIX5, SLAMF8, SLC10A1, SLC16A13, SLC17A9, SLC22A17, SLC22A31, SLC25A39, SLC26A11, SLC26A6, SLC27A1, SLC29A2, SLC29A3, SLC29A4, SLC2A1, SLC33A2, SLC35A2, SLC35E4, SLC35G6, SLC38A5, SLC39A13, SLC41A1, SLC48A1, SLC4A2, SLC52A1, SLC5A10, SLC5A5, SLC66A1, SLC67A2, SLC6A16, SLC7A1, SLC7A5, SLC9A2, SLC9A3, SLCO2B1, SMAD6, SMAD7, SMPDL3B, SMTN, SNAI3, SNAPC4, SNPH, SNX21, SOX10, SOX12, SOX13, SOX15, SOX7, SP7, SPAG4, SPATC1L, SPC24, SPDYA, SPDYE1, SPDYE21, SPDYE5, SPEG, SPIB, SPIC, SPIN3, SPNS1, SPP2, SPRING1, SPRN, SPRY3, SPRYD3, SPSB1, SPSB2, SPSB4, SPTBN5, SPTLC3, SRCIN1, SRGAP1, SRRD, SRRM5, SSTR2, SSTR3, ST6GAL2, ST6GALNAC4, STAP1, STRC, SULT1A2, SULT1B1, SUMO4, SURF2, SURF6, SUSD2, SV2A, SWSAP1, SYCE1L, SYCE2, SYNGR1, SYNGR3, SYVN1, TADA2B, TAS1R3, TAS2R10, TAS2R13, TAS2R14, TAS2R30, TAS2R46, TBC1D13, TBC1D17, TBC1D22B, TBC1D25, TBC1D3K, TBP, TCP10L, TEAD3, TECTA, TEDC2, TEF, TEKT3, THAP3, THBD, THSD1, TICRR, TIPE1, TJAP1, TJP3, TLCD3A, TLE2, TLL2, TLR10, TM7SF2, TMEM102, TMEM115, TMEM120B, TMEM121, TMEM151B, TMEM186, TMEM191B, TMEM198, TMEM212, TMEM222, TMEM225B, TMEM38A, TMEM45B, TMEM51, TMEM53, TMEM74B, TMEM86A, TMEM8B, TMEM94, TMIE, TMSB15B, TMUB1, TNFAIP1, TNFRSF13B, TNFRSF18, TNFSF9, TNK1, TNS2, TOB2, TPBG, TPO, TPPP, TPRA1, TPRN, TRAF2, TRAM2, TRAPPC14, TRAPPC3L, TREML4, TREX2, TRIM17, TRIM32, TRIM46, TRIM55, TRIM71, TRIM73, TRIM74, TRPV1, TSACC, TSHZ2, TSKS, TSNARE1, TSNAXIP1, TSPAN10, TSPAN4, TSR2, TSSK6, TTC24, TTC34, TTC9, TTC9B, TTLL11, TTLL12, TTLL13, TTPAL, TUBA3D, TUBA4B, TUBB4A, TUBG2, TVP23C-CDRT4, UBALD1, UBASH3A, UBE2O, UBE2QL1, UBXN6, UCHL1, UHRF1, UNC5CL, UNKL, UPK3B, UQCC3, URGCP-MRPS24, UTS2R, VARS1, VPREB3, VPS37B, VTN, VWA5B2, VWC2L, VXN, WDR24, WDR4, WDR49, WDR62, WDR81, WDR83, WDR97, WFIKKN1, WHRN, WNT1, WNT10A, WNT2B, XKR9, YDJC, ZACN, ZBTB12, ZBTB39, ZBTB4, ZBTB45, ZBTB9, ZC3H7B, ZCCHC18, ZDHHC11, ZDHHC12, ZDHHC15, ZDHHC24, ZDHHC8, ZER1, ZFP57, ZFP64, ZFPM1, ZFPM2, ZHX2, ZMAT1, ZNF114, ZNF117, ZNF142, ZNF212, ZNF219, ZNF232, ZNF282, ZNF296, ZNF324, ZNF324B, ZNF358, ZNF404, ZNF408, ZNF415, ZNF436, ZNF444, ZNF446, ZNF471, ZNF474, ZNF48, ZNF512B, ZNF513, ZNF517, ZNF524, ZNF526, ZNF554, ZNF574, ZNF576, ZNF579, ZNF580, ZNF581, ZNF593, ZNF598, ZNF628, ZNF629, ZNF646, ZNF653, ZNF662, ZNF668, ZNF689, ZNF691, ZNF696, ZNF707, ZNF71, ZNF735, ZNF74, ZNF747, ZNF764, ZNF768, ZNF777, ZNF784, ZNF821, ZNF853, ZNF865, ZNHIT2, ZSCAN20, ZSCAN22, ZSCAN5C, ZSWIM3, ZSWIM9, ZYG11A

Column: mmc2.xlsx-Table_S6-1-Unnamed_1
Caption: Multimedia component 2
Genes (127): ABI3BP, ACOXL, AKR7A3, ALDH1B1, ALG3, ARHGAP33, ARHGEF39, ARMC5, ASB2, ATAD3C, ATP1A3, AXIN1, B3GALT6, B4GALNT2, BCL2L1, C1QTNF12, C1orf35, C4A, C4B, CACNA1I, CACTIN, CAMK2B, CAND2, CAPN15, CBS, CCDC124, CCDC137, CCDC86, CDC45, CELSR3, CGN, CLN6, CLUH, COL18A1, CUL7, DCHS1, DHX37, DOCK7, DSCAML1, DST, DVL2, ECE2, EMC6, EMILIN1, FASN, FBXL15, FITM1, FKRP, FXR2, GEMIN4, GET4, GRWD1, GTSE1, HACL2, HAUS8, HGH1, HPS6, HSPA2, HSPG2, ICAM5, IFNG, IRAK1, KANK3, KIF1C, LONP1, LPCAT4, LRRC32, LSR, LTBP3, LTK, MALRD1, MAST1, MEGF8, MGAT4C, MOCS3, N4BP3, NCLN, NDFIP2, OBSCN, OLFML2A, PDCD1, PDF, PHLDB3, PIK3R2, POLR1G, POP7, PRSS3, QPCTL, RAB40C, RHBDD3, RPP14, RRP9, SCAF1, SCARF2, SCNN1D, SCRIB, SH2D5, SIRT3, SLC29A2, SLC2A1, SLC5A10, SLC7A1, SLC7A5, SPC24, SPNS1, SURF6, SV2A, SYNGR1, SYVN1, TMEM115, TMEM120B, TMUB1, TNS2, TRAF2, TRIM32, TSR2, TUBA3D, TUBB4A, UBE2O, VARS1, VTN, WDR62, ZFPM1, ZNF117, ZNF48, ZNF524, ZNF768

Column: mmc2.xlsx-Table_S6-2-gene_short_name
Caption: Multimedia component 2
Genes (95): ABCC1, ABCF1, ABL1, ACY1, AKR7A3, ANXA11, ASPH, ATP2B1, BAG6, BCL2L1, BCS1L, BIRC6, CALM3, CAPN15, CD14, CDIPT, CLINT1, DDX27, DHCR24, DHX30, DNAJC11, DVL2, ECE2, EMC6, FAR1, FMR1, FXR2, GAR1, GET4, GPRASP2, H1-10, HELZ, HSPG2, ILF3, INAFM1, LRRC32, LUC7L3, MON2, MPND, MRPL10, MRPL38, MRPL46, N4BP3, NCAPG2, NCAPH2, NCKAP1, NDUFA3, NID1, NIPSNAP1, NME3, NPEPPS, NUMA1, NUP50, OBSCN, PACS1, PARP1, PHLDB3, PLPP6, PPP5C, PRSS3, PSMC5, RAB11A, RALGAPB, RASSF7, RCE1, RNF123, RNF126, RPL36, RPP14, SAMD11, SCLT1, SCMH1, SEC23IP, SLC1A5, SLC25A1, SLC39A7, SPG7, SPTAN1, SRBD1, STRIP1, TCF25, TET1, THOC2, TLR6, TMEM115, TMEM41A, TMUB1, TOM1L2, TRABD, U2AF2, VTN, YBX1, ZFC3H1, ZNF326, ZSCAN2

Column: mmc2.xlsx-Table_S6-3-gene_short_name
Caption: Multimedia component 2
Genes (396): ABCC1, ABCF1, ABL1, ACOT8, ACOXL, ACTG1, ACY1, ADRM1, AKAP17A, AKAP8, AKR7A3, ALDH1B1, ALDH1L2, ALKBH5, AMBRA1, ANGPT2, ANKFY1, ANKHD1, ANXA11, APAF1, ARF4, ARHGAP25, ARHGAP33, ARHGEF4, ASPH, ATP2B1, ATP2C1, AXIN1, B3GALT6, B4GALNT2, BACC1, BAG6, BANF1, BCKDHA, BCL2L1, BCS1L, BIRC6, BNIP1, C1orf35, CACNA1I, CALM3, CAMK2B, CAPN15, CBX4, CBX5, CCDC137, CCDC47, CCDC88C, CCNL2, CD14, CD209, CD2BP2, CD3E, CDIPT, CDK9, CEP135, CHCHD4, CHERP, CHML, CHTOP, CIAO2B, CLASP2, CLINT1, CLPTM1, CLUH, COG1, COG3, COL5A2, CPSF6, CTCF, CUL7, CXCL8, CYB5R1, DCHS1, DCTN1, DDX20, DDX27, DDX31, DDX49, DHCR24, DHX30, DHX36, DHX8, DNAJC11, DNAJC14, DOCK7, DVL2, DYNLT1, EARS2, EBP, ECE2, ECH1, EI24, EIF2B5, EIF5A, ELAC2, ELOA, ELOB, ELOVL5, EMC6, EMG1, EML3, ENO1, EXOSC2, EXOSC4, EXOSC9, FAM161B, FAR1, FAU, FMR1, FOXD2, FRG1, FTSJ3, FXR2, G6PC3, GADD45GIP1, GAR1, GEMIN4, GET4, GFPT2, GID8, GLG1, GNB1, GNB2, GORASP2, GPI, GPRASP2, GTF2I, GTSE1, H1-10, HDLBP, HELZ, HM13, HMGA1, HNRNPA0, HNRNPA3, HNRNPAB, HNRNPH3, HNRNPU, HSPA2, HSPB1, HSPG2, ICAM5, IFNB1, ILF3, IMP3, INAFM1, IRF3, KHSRP, KIAA2013, KIF13A, KIF1B, KIFC2, KPNA2, KRI1, LDHA, LEMD2, LMAN2, LMF2, LNPEP, LPCAT4, LRRC32, LRRFIP1, LSM12, LTN1, LUC7L3, MAN2C1, MAP7D1, MEGF8, MGAT4C, MIB2, MICOS13, MINK1, MOCS3, MON2, MPND, MRPL10, MRPL17, MRPL2, MRPL27, MRPL38, MRPL46, MRPL55, MRPS17, MRPS18A, MRPS18B, MRPS30, MTCH2, MYO1D, MYO6, N4BP3, NAT10, NCAPG2, NCAPH2, NCKAP1, NCLN, NDST2, NDUFA3, NDUFV1, NHS, NID1, NIPSNAP1, NME3, NOL12, NONO, NOP14, NOP16, NOP2, NPEPPS, NUBPL, NUMA1, NUMB, NUP210, NUP50, OBSCN, OBSL1, P3H1, P4HB, PACS1, PARP1, PATZ1, PCM1, PDCD1, PELP1, PFDN2, PGRMC2, PHF2, PHGDH, PHLDB3, PIAS3, PIGM, PIK3R2, PIP5K1A, PKD1, PKM, PLEC, PLPP6, POLR3A, PPM1G, PPP1R14B, PPP1R3E, PPP5C, PPP6R1, PRPF3, PRPF4, PRPF6, PRPF8, PRR3, PRRC2A, PRSS3, PSMB2, PSMC5, PTK2, PUF60, PYCR3, QPCTL, RAB11A, RAB14, RAC1, RAD23A, RAD51D, RAI14, RALGAPB, RASSF7, RAVER1, RBM17, RBM4, RCE1, REPIN1, RNF123, RNF126, ROPN1B, RPAP1, RPL12, RPL14, RPL28, RPL36, RPP14, RPS27L, RRBP1, RRP1B, RUFY3, SAMD11, SCAF1, SCARF2, SCD, SCLT1, SCMH1, SDHA, SEC13, SEC23IP, SEC63, SF3A2, SHARPIN, SIK3, SIVA1, SKIC2, SKOR1, SLC1A5, SLC25A1, SLC25A10, SLC25A11, SLC25A6, SLC29A2, SLC35B2, SLC38A7, SLC39A7, SLC46A1, SLC5A10, SLC7A1, SMG5, SMG7, SMG8, SNAP23, SNRNP200, SON, SPG7, SPTAN1, SRBD1, SRSF2, STAU1, STK3, STRIP1, SUN2, SURF6, SYVN1, TAF15, TAF5, TARBP1, TARS2, TAX1BP1, TBCD, TCAF1, TCF25, TECR, TELO2, TET1, TFAM, TFIP11, THOC2, TIMM13, TLR6, TMA16, TMEM115, TMEM120B, TMEM165, TMEM168, TMEM39A, TMEM41A, TMUB1, TNRC18, TOM1L2, TOR3A, TRABD, TRIM32, TRIP13, TRMT112, TSC2, TSG101, TSPYL1, TSR1, TSR2, TTC21B, TUBA1B, TUBA3D, TUBA3E, TUBB4A, TUBB4B, TUBGCP2, TYK2, U2AF2, UBE2I, UBQLN2, UBXN1, UPF3B, USP14, VAT1, VPS4A, VTN, WDR62, WDR72, WFS1, XAB2, XPO5, YBX1, YIPF2, YIPF3, ZAP70, ZBTB17, ZCCHC3, ZFC3H1, ZNF326, ZNF428, ZNF524, ZNF688, ZSCAN2
